Source: Rummagene, which extracts columns of genes from supplementary tables. Genes are given as human symbols even where the study used another organism, and not in the table's order.

Genes (7): ACVR2B ABR ALDH18A1 ANKRD2 ALK ALDH1A1 ACAA1
Column: 1471-2407-12-235-S5.pdf-0-Unnamed_1
Caption: of 818 genes from Asian and Caucasian databases with chromosome alteration frequency more than **5**  Additional file 5Table S4.List of candidate genes in Asian and Caucasian lung cancer patients  Click here for file

Genes (7): ARHGAP19 ARL6IP5 BARD1 APOB AVPI1 ANXA1 CSRNP1
Column: 1471-2407-12-235-S5.pdf-1-Unnamed_1

Genes (7): CDCP1 CPB2 CENPA CTDSPL CRK CD27 CD9
Column: 1471-2407-12-235-S5.pdf-3-Unnamed_1

Genes (5): CYP2C18 CTNNB1 CYP2C19 CX3CR1 CYP2C8
Column: 1471-2407-12-235-S5.pdf-4-Unnamed_1

Genes (9): DPYSL5 SUPT20H FOSL2 FKBP4 DLEC1 DNAJC15 DNMT3A DPH1 FGF6
Column: 1471-2407-12-235-S5.pdf-5-CYP2C9

Genes (7): GMNN HADHA GBA3 FOXM1 FRAT1 FRAT2 FRS2
Column: 1471-2407-12-235-S5.pdf-6-Unnamed_1

Genes (7): ING4 HK1 HELLS HTR2A HIC1 H1-5 HADHB
Column: 1471-2407-12-235-S5.pdf-7-Unnamed_1

Genes (9): KHK ITGA9 MAPRE3 LRIG1 KCNA5 LBH LYZ LTBR MAGI1
Column: 1471-2407-12-235-S5.pdf-8-Unnamed_1

Genes (7): MNT NANOG MYO1C NCAPD2 PDCD6IP MLH1 NLRC4
Column: 1471-2407-12-235-S5.pdf-9-Unnamed_1

Genes (6): PREB RPA1 RPL14 RAD51AP1 PPM1G POMC
Column: 1471-2407-12-235-S5.pdf-10-Unnamed_1

Genes (7): SPAST SPDYA SNRK SERPINF1 SCGN SFRP5 SERPINF2
Column: 1471-2407-12-235-S5.pdf-11-RPSA

Genes (8): TRAK1 TRPC4 TACR2 TNFRSF1A TPT1 SUCLG2 SS18L2 SRGN
Column: 1471-2407-12-235-S5.pdf-12-SPG20

Genes (7): ZDHHC16 VAMP1 ZFYVE27 VWF YWHAE YEATS4 VIPR1
Column: 1471-2407-12-235-S5.pdf-13-UCN

Genes (10): CD2AP CCR4 CCR5 CAV3 ASPA ABT1 BMPR1A A2M ARF4 CCR1
Column: 1471-2407-12-235-S5.pdf-15-Unnamed_1

Genes (10): EIF4E3 CGGBP1 DDX1 CNTN4 EDEM1 FAM107A CLEC3B DCLK3 ESD DDX53
Column: 1471-2407-12-235-S5.pdf-16-CDCP1

Genes (12): H1-4 H1-3 HESX1 H4C2 FOXJ2 HDGFL1 H1-6 H4C1 H1-2 GDF7 H1-1 GLUD1
Column: 1471-2407-12-235-S5.pdf-17-FHIT

Genes (10): H4C5 LIMD1 H4C9 ITPR1 H4C7 H4C4 H4C8 LMCD1 LTF H4C6
Column: 1471-2407-12-235-S5.pdf-18-HIST1H4C

Genes (7): MYCN MSGN1 NTSR2 PGBD1 NT5C1B NUFIP1 MDGA1
Column: 1471-2407-12-235-S5.pdf-19-MBTPS2

Genes (9): PUM2 POU1F1 ROBO1 RAD18 ROBO2 REPS2 PROK2 PRL RBBP7
Column: 1471-2407-12-235-S5.pdf-20-POLA1

Genes (9): TMF1 SNCG SS18L2 SMAD9 SNRK SMS SOX4 SCML2 SCML1
Column: 1471-2407-12-235-S5.pdf-21-RYBP

Genes (11): ZFX YY2 VGLL3 TSC22D1 ZBTB47 ZNF165 TRPM6 WAPL VSNL1 ZKSCAN7 UBP1
Column: 1471-2407-12-235-S5.pdf-22-TNFSF11

Genes (14): ZNF445 ZNF35 ZSCAN26 ZNF662 ZNF502 ZNF705A SCAND3 ZNF501 ZSCAN9 ZNF197 ZNF391 ZKSCAN8 ZNF311 ZNF660
Column: 1471-2407-12-235-S5.pdf-23-ZNF184

Genes (35): HK1 LYZ MNT LRIG1 H1-6 LMCD1 H4C6 HESX1 PGBD1 ITGA9 HELLS HADHA H1-3 NT5C1B LBH MLH1 RAD51AP1 H1-2 RPA1 NUFIP1 MYCN H4C2 FRS2 MBTPS2 PRL H1-4 NTSR2 H1-1 PDCD6IP MAGI1 LTBR ING4 MDGA1 LTF POLA1
Column: 1471-2407-12-235.pdf-4-a_Gene_name; 1471-2407-12-235.nxml--Gene_namea_1
Caption: the gene ontology databases was based on P value, calculated using the hypergeometric distribution [1**4**]  Candidate genes in lung cancerGene nameaVGLL3WAPALXDH*YY2ZBTB47ZFXZNF165ZNF167ZNF184ZNF187ZNF193ZNF197ZNF322A*ZNF35ZNF391ZNF445ZNF452ZNF501ZNF502ZNF660ZNF662

Genes (31): TRPC4 TNFRSF1A TSC22D1 ZNF35 ROBO2 RPSA PROK2 SNRK SCML2 YWHAE SCGN TRPM6 SUCLG2 PUM2 ROBO1 UCN SNCG SOX4 SPART REPS2 ZDHHC16 TNFSF11 SERPINF1 SCML1 SS18L2 TMF1 UBP1 VAMP1 ZNF384 RBBP7 RAD18
Column: 1471-2407-12-235.pdf-4-Gene_name; 1471-2407-12-235.nxml--Gene_namea_2

Genes (19): ZBTB47 ZNF197 ZNF391 ZKSCAN7 ZNF35 SCAND3 ZNF165 YY2 ZNF445 VGLL3 ZNF184 ZFX ZSCAN9 WAPL ZNF501 ZNF662 ZNF660 ZNF502 ZSCAN26
Column: 1471-2407-12-235.pdf-4-Unnamed_2; 1471-2407-12-235.nxml--Unnamed_6

Genes (40): CTDSPL ANKRD2 BLNK CGGBP1 CCR5 DDX1 FOXM1 CCR1 FOXJ2 CNTN4 FKBP4 ARHGAP19 ALDH18A1 CCK ASPA DCLK3 CSRNP1 CYP2C19 FOSL2 ESD FRAT2 AVPI1 CRK DLEC1 EDEM1 CCNA1 CD2AP EIF4E3 ARF4 FAM107A GDF7 ABT1 DDX53 ACAA1 FOXP1 CDCP1 CAV3 APOB CLEC3B CX3CR1
Column: 1471-2407-12-235.nxml--Gene_namea

Paper: PMC3488578
